Paper: PMC11339622
Source: Rummagene, which extracts columns of genes from supplementary tables. Genes are given as human symbols even where the study used another organism, and not in the table's order.

Column: Table_1.xlsx-313-Gene_Names
Genes (210): APOH, F13B, NPTX2, IGLL5, MMP2, F2, HBB, C4BPA, COL6A1, LCAT, CPN2, GSTA1, SPARC, CETP, C3, DBH, APOA4, KLKB1, FCGR3A, RARRES2, SELENOP, RBP4, APCS, UMOD, CD5L, C7, COL15A1, FGB, KRT1, PLTP, CDH5, KNG1, BTD, S100A8, APOF, HP, C4A, LDHB, IGLL1, F13A1, SERPINC1, COL1A1, APOB, CD44, APOC1, GALE, VCAM1, C5, F12, C1QC, ITIH3, LRG1, FBLN1, LOC102724971, H4C1, CLU, HSPG2, PROS1, TNXB, PON3, APOA2, CFHR1, PZP, IGFBP7, PGLYRP2, C8A, FST, RNASE1, GC, ACP3, DEFA1, ITIH1, CFP, ALB, CPN1, C2, APOC2, C1S, CST3, SAA2-SAA4, CFI, PI16, FREM2, LBP, HBA1, SELL, COMP, LUM, SHBG, APOL1, C1R, HGFAC, APMAP, GAPDH, CFHR5, CFH, SERPING1, QSOX1, SERPINF2, SERPINA4, AZGP1, HPR, CFD, APOD, CD14, HPX, TTR, SERPINA3, F11, AFM, PPIAL4A, THBS4, EFEMP1, C6, APOE, C8B, PCYOX1, SCUBE1, CNDP1, SAA1, CRP, APOC3, CRISP3, SERPINA6, TIMP1, SERPINA10, SERPINE2, MASP2, SERPINF1, B2M, KRT2, FETUB, ITIH4, SERPINA5, PROC, C1QB, GSN, APOA1, IGF2, VASN, THBS1, FGA, ENPP2, INHA, ECM1, ACTG1, PAM, HRG, TF, APOM, ITIH2, PSAP, MST1, C1RL, ENO1, AMBP, LAMP2, CFHR3, ACAN, SERPIND1, CRTAC1, SERPINA7, AHSG, LCN2, C4B, MDK, CP, GPX3, FCN3, A1BG, AGT, C1QA, VTN, PLG, TUBB2B, LGALS3BP, ADIPOQ, AREG, TNFAIP6, SERPINA1, INHBC, IGFBP2, CFHR2, GRN, FN1, CLEC3B, ANG, JCHAIN, A2M, IGFALS, CPB2, MBL2, FGG, C8G, COL4A1, ATRN, GPLD1, PON1, ORM2, PROZ, CHL1, KRT10, F10, PTGDS, F9, C9, HABP2, IGFBP4, COL4A2, VCAN

Column: Table_5.docx-0-Hub_Gene
Genes (7): TF, APOE, APOA1, APOB, C3, IGF2, C5
